Paper: PMC11426007
Source: Rummagene, which extracts columns of genes from supplementary tables. Genes are given as human symbols even where the study used another organism, and not in the table's order.

Column: 12711_2024_933_MOESM3_ESM.xlsx-Table_S3-Unnamed_8
Genes (21): COL13A1 PPA1 CREB3L2 AIFM2 FADS3 FAM168A CDH13 MACROH2A2 SLC2A13 TYSND1 ZFP36L2 PICALM FADS2 EED PKD2L1 MGMT FARP1 EXOG PCP4 SAR1A TBC1D4
